Paper: PMC10979265
Gene lists read by software from the paper's tables and supplementary files (Rummagene). Names were converted to human gene symbols, whatever the organism studied; row order is not kept.

Column: mmc1.docx-0-AREG
Genes (91): KRT19, PSIP1, SIT1, IRAK1, NCR1, CCL11, PRDX1, TREM1, BIRC2, CD83, CLEC4A, TPSAB1, MILR1, PRKCQ, ITGA6, CLEC6A, IL6, STC1, DPP10, DFFA, ARNT, TRAF2, EDAR, DCTN1, EIF4G1, DAPP1, CNTNAP2, CKAP4, CDSN, PIK3AP1, RIGI, LY75, FAM3B, ICA1, DGKZ, FXYD5, CLEC4G, CLEC4D, FGF2, IFNLR1, LILRB4, CLEC4C, IL5, IRAK4, FCRL3, CXCL12, PLXNA4, PTH1R, IL10, LAMP3, IL12RB1, BTN3A2, HEXIM1, HSD11B1, SH2D1A, CXADR, ITGB6, EGLN1, GALNT3, TRIM21, SPRY2, PPP1R9B, ITGA11, MASP1, SRPK2, SH2B3, TANK, DCBLD2, KPNA1, IRF9, EIF5A, NTF4, ITM2A, PRDX3, BACH1, MGMT, CD28, HNMT, NF2, GLB1, PRDX5, KLRD1, ZBTB16, NFATC3, JUN, CLEC7A, TRIM5, PADI2, FCRL6, HCLS1, LAG3
